Paper: PMC8277874 (part 3 of 3)
Gene lists read by software from the paper's tables and supplementary files (Rummagene). Names were converted to human gene symbols, whatever the organism studied; row order is not kept.

Column: 41598_2021_93904_MOESM8_ESM.xlsx-IVF_1-cell_vs_PA_1-cell-Unnamed_1
Caption: Supplementary Table S9
Genes (324): SLC3A2, JMJD6, PPAN, BUB1, NELFE, BTF3L4, RUBCNL, MED30, ZKSCAN4, ANKMY2, NCOA2, NDUFA6, RIPK2, YIPF6, CLUL1, MAP2K5, ZNF239, EFNA5, G2E3, NVL, CCDC172, EIF2D, TRANK1, SCAI, PIK3C2A, PTPRD, NRIP1, ZNF26, CCDC88C, ZNF236, EPHA7, ZNF140, PM20D2, TSHZ1, GIPC2, STAU1, NADK2, DIP2C, SHPRH, ATR, ACO2, RPGRIP1, CFL1, USP22, FHAD1, ADPRM, AQP6, RCC2, SYN3, TPR, NSUN3, PDE1C, GLT8D2, ANKRD6, EPM2AIP1, PPP1CA, ATP5IF1, BAIAP2, THAP6, DNAJC16, NDUFA9, BRD8, LRWD1, VLDLR, EYA1, CERK, DHX37, TMEM200C, SPON1, FKBP6, BCAR3, SHISA2, MAPK3, HIPK3, ZNF664, ALG14, POLR3A, SPOPL, KPNA7, SPOCK1, TULP3, MEMO1, SKAP2, GNPNAT1, TAF4B, BBX, CDK2AP2, KLHL11, NRBF2, TRMO, EXTL2, IFNGR1, GAS2, ODAD2, CHST11, CAV2, ZFP82, ZFP36, MAP2K7, ASTL, PARVA, MPZL3, MYCBPAP, JMY, STK10, PLIN2, H1-8, MARVELD2, KDSR, PMS2, GEN1, TPRA1, SLC25A12, CDCA5, VPS26C, UCHL1, BRD1, BMP6, HARBI1, R3HDM4, DPYD, ATG2B, ACRBP, GLCE, MAP4K4, MPRIP, ALS2, MRPL18, ZMAT1, TAF9B, ZNF711, FAM151B, TAT, BFAR, ACOT9, ITGB6, CABCOCO1, HBS1L, SH3BP5, STAT4, KCMF1, CLCN3, RHEBL1, ATRNL1, TAF6, DIAPH3, SNRPA, CIAO1, TRPS1, TENT4A, LAP3, RTF2, PAX9, CLHC1, SPATA6, G3BP2, MYL12A, EBAG9, EIF2A, ADO, SPATS2L, MOV10, ATP6V0A1, RPS3, NCKAP1L, ALB, PURG, RHOT1, SLC38A2, DDX17, ACVR1, PTPN1, AFMID, TRIM71, NOD1, TUBA8, DYNLT3, ERI2, THPO, CDON, PRPSAP1, CAPS2, MTREX, FASTKD4, COX15, INVS, PDE5A, SCN9A, PHF13, AK6, TGIF2, SUPT16H, WDR62, PRR14, CHD3, OSTF1, OSBPL11, LRRC58, AHSA1, CCDC38, CCDC43, CRTC3, TIMELESS, TCF3, LIPI, NT5DC1, DYNC1I1, CDCA3, NSD2, TNNC2, SMAP1, MED24, EP300, TBCB, FAM76A, RGS22, ZNF449, OBI1, GAPDH, GHSR, ADAMTS2, CCR5, CTNS, TGS1, EBF1, GNL3, IQUB, CPD, HPF1, PAWR, ACVR1B, SAXO6, TMED8, SEPTIN11, SUN1, PDGFA, NXN, BABAM1, ST6GALNAC1, MARS2, PFN1, HK2, ZBTB1, SNRPF, ADCK1, MAN1A1, CLGN, PKIG, PGAP2, M6PR, TCERG1L, ARL14EPL, VCPIP1, HTR2A, TOMM20, SBF2, ASB11, HLCS, HMG20B, CRYBG3, ZNF782, CCDC136, PYGB, RIMKLA, TMEM135, ASZ1, TMEM252, VBP1, OSBPL8, TCTN3, SRSF9, USP3, FBXL5, IBTK, ZNF660, CNN3, PDE6D, PSTK, EGFL8, CEP104, SNX31, RETREG3, RAD9A, TUBB2B, ATP8A1, TMED4, NDUFV2, CDH13, ZNF565, ANGPTL1, LLPH, ASAH1, BRCC3, CCNDBP1, ZNF609, AVIL, ARHGEF38, ALDH2, HMCN1, KCNN3, CLP1, DUSP3, PECAM1, ADCYAP1R1, TKT, ZIC5, AKR1A1, SLC7A1, NR1H2, SNX19, ICA1L, GABARAPL2, GALM, ZBTB48, SOCS6, RMDN2, VPS25, ALPK2, PFDN1, CNTROB, SAFB2, SETD1A, TLE2, TOB2

Column: 41598_2021_93904_MOESM8_ESM.xlsx-IVF_2-cell_vs_PA_2-cell-Gene_name
Caption: Supplementary Table S9
Genes (565): BRD8, EPC2, CNNM3, GDF3, RPL4, COMMD3, CEP112, CMTM4, REST, MICU1, TSR2, TMEM163, TIMM44, CENPT, EFHC1, CFAP300, PPP2R3A, TLK1, DLG2, IGF2BP3, CREM, CRKL, CHCHD3, TFAM, SBF2, RUNDC3A, SCRG1, GJA10, NEK2, RAB27B, PACS1, AMN1, CDC26, CYCS, GCNT3, SLC16A5, SPOPL, AGA, SRSF4, EYA1, DRAM2, CYP7A1, C1QBP, CERT1, CFTR, KIF5C, CCNT2, SAAL1, EIF4E, FMO5, TEX14, TM2D2, MACF1, ACBD6, ZNF773, ZNF654, AICDA, DCAF5, CPO, CREB3L4, SLC25A39, FFAR4, LRRCC1, UBE2Q1, TF, URI1, GPHN, TRIM13, NCOA2, SLC25A5, MDM2, PRR19, CA13, USP31, MAP2K5, RANBP10, ST6GALNAC1, TRIM24, RANBP6, WT1, YWHAQ, RAB5A, PSMD13, FKBP3, ZNF202, SPOP, FBXO7, RPS6KL1, SLC12A2, THAP9, DENND2D, TMX3, TRIM77, YOD1, SNX30, SDHC, PRMT6, RNASEH2C, PRPF39, SETD1A, PIGB, PCSK5, PLEKHD1, PFKM, VPS11, TMEM38B, TTYH2, FZD6, HAUS6, WWP2, RIPOR2, CUX1, ZCCHC7, CRY2, KIZ, RMP64, SPATA9, EDEM3, ANAPC16, GLYR1, ASXL3, SFXN2, MYH7B, SLC6A8, CMTR1, TMX4, NIPAL3, PLRG1, SAP130, PAX5, GTPBP8, CALB1, SNX17, LIPA, RAB12, SLC10A7, LRRC28, SLC49A4, RIPK2, TMEM108, SLC43A3, NEDD4, DPH5, CACNA1D, SLC40A1, KIF22, BRD9, ZNF148, ADAMTS5, CELF5, SGO2, PACRGL, PIP4K2A, MDC1, EXOSC5, LAMA3, PTCD3, GTF3C3, TMCO4, ZFYVE26, ST8SIA4, C2, LLPH, MLXIP, GLG1, WSB1, KIAA1217, TMEM237, KLHDC1, ZNF333, SAE1, YAP1, AMZ2, TAC1, TTC8, PPIF, SYCP1, ZNF532, COX8A, DNAJA2, ARL9, NMRAL1, CCDC158, USP27X, SF3B4, FNDC5, DYNC2H1, LIMS2, SMAD5, MTM1, MACROD1, PPP4R3A, SYNJ1, RBM12B, CNOT2, LZTFL1, PGM2, AKAP6, FITM2, ZFP36, RPP25L, SLC31A1, RBP1, TMEM65, STK16, NR2F2, IGFBP7, LMNB2, COX18, MRPL48, TOM1L1, MTMR8, ELP1, ZMAT3, SNX18, CREBRF, CCDC77, BID, YTHDC2, HAUS2, SKA2, MIER3, GGPS1, VMAC, SAFB2, FBXL7, ANKS1B, TRERF1, XPNPEP3, MCEE, AMPD1, ZNF407, GNAI3, DYRK1A, MFAP3L, TFIP11, NUDC, CSDE1, ZKSCAN8, BMERB1, PTPN9, SRFBP1, SLC16A9, PDCL, UQCRFS1, ANKRD33B, IL17RD, ANKRD53, AKAP9, CNGA3, ITM2B, DGKG, APOB, MRPS24, EXD1, SPMAP2L, CD109, AP4M1, PDP2, VPS36, NFX1, ZDHHC21, MIS18BP1, EMC4, ZNF189, GDNF, TRPS1, MRI1, ZNF367, ZNF280C, MAP3K20, MYBBP1A, BEX3, ECH1, TUBGCP4, SCYL1, ARSB, POLR1F, MTMR14, MLLT3, ALDOC, EXD2, SETX, ALKBH2, DPY19L1, MPV17, MICU3, MLST8, ABHD10, NOC3L, SCRN3, ASB7, SPEN, RAPGEF5, BMAL2, INTU, ROBO2, CAPRIN1, OS9, BPHL, GPX8, PANK2, DPCD, TBC1D7, PADI4, MYBPC3, MMAA, YPEL1, METTL3, SCAMP4, TM7SF3, ADAD1, MFSD11, PRKAA1, PPWD1, ZNF365, RLIM, INO80E, CIPC, KCNIP4, B3GNT9, MTIF2, MTRR, RAVER2, CBX6, OTUD1, ATP5F1D, KLHDC10, PMAIP1, PDE6D, ABCF3, RBL1, B3GLCT, AEBP2, USP28, MSR1, BCS1L, SLC5A6, VPS41, FSD2, MAIP1, EIF4EBP1, TRMT2B, SCN7A, ENKUR, CMBL, LYSMD1, NUP107, KLF8, SLC25A16, LTBP3, NINL, WIPF3, ALB, TALDO1, RANBP17, IRS1, UTP25, FAN1, GABRA4, C2orf76, MRPL58, BAZ2B, GATA3, UBAC2, EEF2K, NDNF, ATP2B4, CASKIN2, KLHL15, POLR1E, SDHD, NUP85, RPS3A, PIK3C2G, SETDB1, RBPJ, KATNAL2, ZNF782, NANOG, POLK, LIN7A, MLLT1, CBL, ATRNL1, SNX3, ECD, INTS2, MID1, RNF128, TMBIM6, GRK3, DDX24, TRIM39, DMRT2, PBX2, PLCG1, ZNF449, RRP15, IPMK, ABR, PSMD10, PPP1R12B, PPM1K, ARIH2, SLC16A2, POGLUT2, PPHLN1, GABRA2, EPS15L1, ZNF45, UBXN2A, NINJ1, KLHL41, FRMPD1, MSL2, TNPO1, NCF1, LIN9, LDHA, TFAP2C, SLC5A8, PDE4B, USP5, SEPTIN11, MEIOC, ADCYAP1, ZNF550, ZNF599, ACTL7B, SLITRK6, CTNNBL1, ANKRA2, OXR1, GDAP1, GTF3C1, TYRP1, DAAM2, RSRP1, GLS2, NRAS, MGA, DEGS1, PDLIM1, KCTD12, HHLA2, MRAS, GMEB1, B3GNT2, EML5, REEP2, TXNIP, ADGRG2, TMEM243, ABCG4, HNF1B, FBXL4, MYOCD, RPS11, BTF3, ZNF624, NAV2, ANO3, JADE1, OSR2, FAF1, ZNF800, VEZT, PPIL2, CD2BP2, HNMT, SPDYA, GIMAP8, USP13, LITAF, TMED8, MAP2K1, OSGEPL1, RBM44, CP, PPP1R10, ACOT13, CYP2R1, ATXN2L, BTBD2, ZNF197, ITPR3, STIP1, SON, VPS25, CUL4A, NADK2, CCDC28A, VCPKMT, ABHD4, GATAD2B, TJAP1, SULF2, TMEM43, IFT52, ACOT9, TMEM102, GOT2, NSD3, SPRYD7, CCDC191, SCMH1, CCND3, SATB1, ITPRIPL1, POLR2B, PBXIP1, CTHRC1, TUBA4A, OSBPL6, BMP6, TBC1D20, LRRC39, ZNF461, CTDNEP1, FSD1, BTBD9, ZFP36L2, FILIP1, SNAPC5, NID1, HNRNPD, NOL4, SH3GL2, HSPB1, ENPP4, LRRC1, COX7C, TMOD2, LYSMD3, SIGLEC1, CLCN1, UBE4A, TANC2, LHFPL3, NR1D2, ELP2, FANCD2, PABPC5, FRZB, PPFIBP2, GCFC2, CBLB, PCCA, IFT80, ACO1, TCTN3, STK35, MED8, ARL4D, ESD, CCT7, MALT1, TARBP1, NUP214, TLN1, DIRAS2, GPBP1L1, EEF1G, SUPT4H1

Column: 41598_2021_93904_MOESM8_ESM.xlsx-IVF_4-cell_vs_PA_4-cell-Gene_name
Caption: Supplementary Table S9
Genes (1325): PHLPP2, CTPS1, SAR1A, PDZD9, TAF1B, ZMAT1, ARL6IP6, IGF2BP2, CYB5D2, SPINT2, RBM47, FEM1C, LMNB1, AP2S1, ANGPT1, PAICS, FH, NDUFAF4, RBAK, KDSR, DNAJC24, XPOT, ERAP2, DHX16, ELP6, MACC1, SAR1B, ZBTB11, EDNRB, IFT74, RAB5C, GABRA3, SLC25A38, CLSPN, GRIP1, ARHGAP22, NR2F2, SRPK1, HELLS, MDH2, NVL, FAM151B, F2RL1, TSNAX, YIPF4, SLC7A3, MSH6, SEC61A1, TLN1, SH3GL2, NOP9, SMIM15, LPIN2, PPP4C, FIGNL1, VPS72, NDUFV2, MTSS1, FBXO30, RELCH, MED12L, NUP214, MTX2, SCN3B, ASXL2, JAK2, SAMD4B, VTA1, UBL5, JOSD1, BOD1L1, TMEM248, ANKRD53, MYO9A, NFYB, ZRANB3, KPNA4, ZNF583, C19orf47, WDR89, GFPT2, DRAP1, TNFRSF12A, SP3, MGAT4A, MB21D2, STARD4, DMXL1, NEDD4, HSPA12A, CASTOR1, NDUFAF5, DCP1A, NEK2, TMBIM6, SLC1A4, RB1, HHIP, GPN3, TERF2, MAPK14, DDX49, UGT8, FNBP1L, TMEM117, WAC, PARN, SLC24A4, RALY, CBLB, SLC25A26, PTGR1, RPL4, ZNF773, WDR77, SNRPA1, YAP1, SVOPL, STK11, GALNT13, LIN7C, ITGAV, POLR3B, MSH2, CLIP4, COPS8, CASS4, DTD2, WASF3, PSMD6, COX11, BFAR, HYAL2, KIF4A, PPIG, BAMBI, ETNK1, LRWD1, TRPM7, PIGA, ZFP36L1, CDK8, LAMC1, PCMT1, WWP1, EIF4H, COL2A1, LPCAT4, KCNIP4, DDB2, LSM5, MRPL19, CIAO2B, ASPM, SH3BP5, SNX19, YIPF5, GDF3, ZNF280C, TMEM69, HHEX, HMG20A, KLHL28, PFKFB2, DBX1, GFOD1, PRDX4, TICRR, AGO2, USP2, MLLT10, AGL, SMC4, DDX52, FAM133A, AMPD1, SPINK5, MRPS9, AAMP, RRN3, TNPO1, LACTB, PHKB, E2F6, CRPPA, SLC7A2, SART1, MYBPHL, DHCR24, TBC1D5, SNAP91, PPIL4, PIP4K2A, SIK3, NDNF, TAOK3, XRN2, ACLY, NCK1, NDEL1, STK4, AKT2, PRPF39, STAG3, RPN2, TYK2, MCM2, RMDN3, GAPDH, MOSMO, GORASP2, SEMA3C, GALK2, NOB1, CAPN7, RUSC2, PPP2R5A, MRPS10, SLC23A2, ATP13A3, EFHD1, TRAM1, ADAR, RBM17, ARPC4, CCNT2, TOPORS, ORC6, YY1, TOP2B, DNAJC1, CDKN2AIP, PHAF1, CEP63, CDC45, KPNA2, FBXL17, WWC2, FGF2, ARRDC2, PSMC5, ANKRD33B, THUMPD3, ARMH3, TOPAZ1, STRAP, FBXO4, UFD1, PRPF4, SLC31A2, CDA, NME7, TM9SF2, BCAR3, SENP5, LBX1, STK10, CCT8, ESCO1, CRNKL1, NADK2, SRRT, KIAA1217, BMP15, FAM120B, RAB12, UBQLN1, TMX1, NUP153, UBR2, IQGAP2, PEX1, BMAL2, VPS52, BCL9, GNAI3, NUBP1, PPM1D, EBF1, TMEM135, UGP2, ADAMTS5, NDUFA6, PANK3, MBD1, SCTR, SCD5, PARP14, PRELID1, MTFR1L, WIF1, HEATR3, INTS7, CDIPT, PPM1K, COG5, PDCD10, DPP8, H2AZ2, SKA3, ZBTB41, TWNK, DCC, NARS1, MAK, CNOT2, CAP2, ZNF518B, ARHGAP31, ATF4, PDE6D, DPYSL2, LIFR, CDC42SE2, SSH1, HNRNPDL, SEC23A, ZYG11A, TADA2A, ZSWIM3, FBXO8, NAA50, CDK9, SPTLC2, MAP3K1, SMARCA4, BTBD3, PAK3, TOR1AIP2, NAPA, ANKHD1, GABRA4, SEPTIN8, HMCES, SLC16A9, ZCCHC9, ZKSCAN2, BRCA1, MARCHF6, SYCP3, VXN, BYSL, SPDL1, COQ5, UBE4A, TACSTD2, PABPC5, KLHL15, VPS8, PSEN1, ST6GALNAC1, BRD8, ACSM3, AFG1L, TRIM46, ELK4, CMTR1, GNAI1, ETV3, SLC12A6, FGFR3, CEP83, EIF1B, HCCS, RXYLT1, MRTFA, DYRK1A, HTD2, RMND5B, MIER2, RBM28, SNW1, SLC37A4, DIDO1, PTPN2, REPIN1, PNPT1, MALT1, YWHAH, TIMM17A, BRWD1, ASTN1, COPG1, TAF7, ZNF510, RMC1, LRRC1, DEPDC1, PFN2, RABGAP1, KLF3, LSR, STRN3, WDR41, MT-ND1, CEP20, MRAS, PTPRB, NKTR, SIRAL1, SNAP23, ARL6, XRCC6, CFAP97, PYGO1, MEX3C, ETNPPL, PHACTR4, CROT, FOXN3, POLR3K, SLAIN2, CCDC148, SUMO2, BCAP29, PGBD1, KIF20B, ZNF646, COPS7B, TAF8, NONO, ETFA, ZNF449, TNIP1, MRE11, CCDC127, SOS2, PADI6, LRRC8D, C11orf58, SOCS5, YARS2, VPS26C, TMEM127, ADAMTS6, ZBTB43, PEDS1, HAT1, PPP1R12A, HEATR6, NXPE3, GMEB1, C11orf71, RAB7A, KDM2A, NR3C1, IFI30, SNAPC2, FBXL3, FKBP3, HSPB6, GMFB, ATAD5, SORL1, DIP2C, KIAA0408, CCNB1, AKAP7, SEC61B, VWA8, REL, EBF3, ZMYM4, KLK15, MGAM2, GBA1, COMMD10, ADPRM, CWF19L1, DCUN1D5, ZMAT5, SATB1, ZNF106, NCAPD3, MAP3K3, SNCA, DNAJC12, TSPAN31, GOLGA3, ZNF331, USF3, MIF4GD, TRUB2, ARL4A, EIF2S2, RMI1, SIN3A, SKIL, EIF4G3, RBM22, TBC1D12, RBM12B, ARHGAP24, ERP44, DIS3L2, DIP2B, BCAS1, CERS2, AP1S2, MTBP, NUP98, ADSS2, TPP2, ZNF565, PDRG1, CCDC18, MARCHF8, FAM91A1, SERPINB1, TAF3, CCDC174, ATP5MC2, TXNL4B, GTPBP4, TMEM126B, MT-CO2, CALM1, LRIF1, FAM110C, MIGA1, CFAP251, TRMT10B, MXD3, SRPX, MFSD6, TLR3, FAM149B1, LVRN, PLEKHG1, NSFL1C, CRLF3, GINS2, EXOC6B, SPRED1, LCA5, IPO5, SPPL3, MT-ND2, POGZ, NCLN, SESN1, CARMIL1, RUBCN, OSBPL3, CLCN1, CREG1, SIAE, ISOC1, LRCH1, POP7, PNP, NHLRC3, LATS1, DROSHA, FAM114A2, CDC7, C6orf62, PSMA6, POGLUT2, QPCTL, PLXDC2, RMP64, FAM171B, TIMM50, DESI1, CXADR, NECAP2, SAXO6, NOBOX, CNP, MRPL34, POLE4, EWSR1, GOLGA5, MOSPD2, SRBD1, ARID1A, TMEM170B, ADH5, POLR2M, CFL1, RBM18, ITPK1, FGF6, UNC13C, ZSCAN26, TTC3, WNK1, MRPL27, ATMIN, CCL22, DNAJB9, TARS1, NAA11, STK26, CYB5B, C21orf91, OSBPL8, TOM1L1, ODAD2, SRFBP1, COBLL1, AMN1, ZBTB47, NAT10, NCOA7, TAF9B, DZIP3, RLF, FHL1, ATG16L1, ZBTB18, TMCC3, SLC38A2, DIAPH1, DPY30, PSMD4, CACYBP, LZTS3, RUVBL2, QDPR, LRRC57, MON1B, SH3KBP1, PFKP, NFU1, PFN1, RFC1, RIOK3, TRIM28, FXR2, CLCN3, CRYZ, SLC7A11, PUF60, UPF3B, UHRF2, SLC35B3, RUNDC3B, BEND3, MRPS7, BBS2, RPP25, PCGF5, ZNF317, SMIM14, DIS3, FAM204A, ODC1, METTL9, ZNF518A, MTX1, IGF2BP3, MAPKBP1, MMP27, TRPC4, VDAC3, COMMD6, COG6, FRA10AC1, GCNT7, MFAP5, ZNRD2, CETN3, MAP1A, TTC39C, DLC1, USP27X, DNAJA2, TUBD1, TENT2, DNAL4, MCM10, ATP6V1H, SH3GL1, SNAI1, OSBPL2, TRAPPC13, SLC16A4, PCGF6, POLR2G, BAG1, TRPM6, RPS3, ZBTB40, RPS3A, GPD1L, ZZEF1, CCDC34, DUSP12, SGTB, TAF13, VRK2, SMPDL3A, TIGD7, ABT1, SIKE1, JAZF1, SEPTIN2, STAR, COA7, FAR1, LMBRD2, ASPA, ELOC, ATP2B4, SNAPC3, SNAPC5, CRYBG1, HYCC2, LRRC39, USP13, CALU, AAGAB, ATP6V0A1, ZNF652, POLR3F, OXR1, TUBGCP4, TARDBP, CHD3, ASAP2, XPA, POLR1B, ALKBH2, ANAPC7, MNS1, GSTM3, HACD4, BCCIP, HIPK3, KIDINS220, C3orf70, MYSM1, ARMH4, STXBP6, LSM6, B4GALT5, ANKS4B, COL14A1, LONRF1, CPSF2, ZNF570, ZFYVE19, ANLN, NFE2L3, SLC51A, ATP6V1C1, PLEKHH1, LRR1, CLEC12B, FUNDC1, PHF6, PDIA3, TMEM242, MRPL48, RNF103, CIPC, DEUP1, RORB, CHST3, JMJD1C, TRPV4, TNFAIP1, MPHOSPH10, IBTK, ASB7, UBAP2L, ACTR8, GABRG2, PDXK, SNX9, METTL25, CAST, FYN, MYO5A, ARFGEF2, TMEM168, CAPRIN1, PAPSS1, HNRNPK, TASP1, PPP6C, CRBN, CHD4, GOLM1, PAK5, GPATCH11, STRIP2, ZKSCAN1, PRRG4, TTLL5, PPP2CA, TANC1, TMEM243, JPH1, GNPDA2, SLC7A8, RHOBTB1, TRIM8, SYNJ1, MFSD11, RBBP7, TMEM231, TAF11, ZCCHC8, PRXL2A, PIK3C3, OAF, PIP4P1, TIAM1, CDCA3, LMAN1, TMEM201, SEPTIN10, TMEM43, TP53RK, STAMBP, STRADA, SGMS1, NUP160, SEPHS1, MAPDA, KIT, RNF128, STXBP5, HSD17B7, CDKN2B, UCHL1, OTUD3, EIF3A, RCBTB2, PPP1R15B, RAD54L2, ERBIN, DNMT1, MEIOC, SETDB1, SHOC1, ZFP36, NANS, SLC60A1, SMAD5, WDR12, TCAF1, CENPE, HELB, PTS, URM1, DCAF13, GTPBP8, EPB41L2, PUS10, COPB1, HECTD4, SLC30A9, FBXL2, BRPF3, DHX38, SLC71A1, PLCE1, NUP58, RRBP1, PAPOLG, TTC1, SNU13, RPL21, RPL7L1, BMP2K, SFMBT1, GFM2, OSTM1, TRIML2, RNF216, KITLG, TSPAN3, ACTB, G3BP2, NIN, EPM2AIP1, IL12B, ANKDD1B, QTRT2, YIPF3, EHD4, PAPOLA, NHLRC2, SCAF8, DNAJC3, PDS5B, EYA1, TUBA8, DDX1, ANKRD46, TMC4, PIAS3, HYCC1, MRPL9, FAM76A, EPB41L4A, NRBP1, PPP2R1B, ZNF804A, MBNL3, BTBD9, MOCS2, EIF2AK3, PGK1, ORC2, ZFP42, HADHB, SSRP1, H1-8, CPT1A, ZNF202, DYNLT1, AUNIP, MX1, TBX6, MRPS22, ADAMTS1, DDIT4L, CEP76, CTSB, PRDX1, INTS10, ZBED5, HTR2B, SPATS2, C5orf34, PUM3, VSIG10, LCLAT1, CD247, SHOX2, ZIC2, ASH1L, TENT5C, DDX39B, RAB34, GTF2A1, MCFD2, SRSF7, ZNF227, NAMPT, FBN1, TESK2, DDX27, RIMKLB, MORC2, FUCA1, SLC17A1, LIN9, DENND5B, MDM2, GNAQ, MED23, SCIN, SDC2, GIPC2, PI4KB, DST, R3HDM2, CCNC, ATP8A1, TET2, NFAT5, PTPN4, ERCC4, USP22, PCNP, SUN2, CMTM4, FHIP2A, KIF1B, RNF2, TUBB2B, GXYLT1, BUD13, SPC25, CGNL1, ABHD3, ARPC3, HSPB1, CHODL, YAE1, HIBCH, UTP3, SLC41A2, ZNFX1, DDX31, EIF4A2, UBIAD1, ZNF169, FRMD6, MRPS25, RPF1, PSMA3, CDADC1, IPO7, NCOA3, EXOSC9, RECK, ASCC1, IL1RAP, TNKS2, ECD, ZSCAN12, LSAMP, PIGC, OGFOD1, LASP1, ABL2, SRP14, PARP11, SGPP2, PDIA5, PPM1G, GGPS1, SGPP1, EHF, STAG1, MAPKAP1, PMPCB, ZNF248, APLF, PLCG1, LDLR, STOML2, TLE2, ATG5, SYNJ2BP, ACBD6, CAVIN2, ENPP4, PLCH1, DAB1, INTS9, PRKACA, PTPRJ, SLC35A3, RALGAPA1, CYB5R4, AMBRA1, CDC25B, SAP30BP, RPL34, GATA4, DPY19L3, EFCAB14, RAD51B, MYD88, LUZP1, PSMC2, N4BP1, KIAA1191, SRRM2, TSHZ1, AMOT, CCNB1IP1, RSRP1, CEP55, RBM48, SH3TC2, PDSS1, MDFIC2, SPI1, NUP50, DDX20, ORMDL2, NKAPL, FAM222B, CEP170, CSNK2A2, PCDH17, SNX12, PHTF2, CNN3, CNNM2, MBTD1, CPLANE1, GPR39, NSMCE4A, RTF2, GAREM1, NECTIN3, RAD23B, PCIF1, RANBP3, WBP1L, RIOX2, NFXL1, CHIC1, SDS, TDP2, FAM8A1, NAF1, EXOC2, CCND3, ZNF664, ELF1, TPM4, COQ8A, UHRF1, IL17RB, VPS45, ADGRV1, EMC1, REDIC1, CD2BP2, NDUFAF7, KLHL42, MAP3K4, KIAA1328, KPNA7, MACF1, MAP4K4, MGA, MIER3, GRK3, TMEM245, SNRK, RPS6KL1, TMEM88, INTS3, RAPGEF2, PDGFA, ZNF45, DPYS, MTMR3, HPF1, EFHC2, ZNF384, DNTTIP1, COP1, EIF3B, SLC25A20, PSMA8, TNFAIP8, RNF170, SLC6A8, AFF2, NUDCD2, NCAPD2, DBN1, ARFGEF1, FGFR1OP2, SYTL2, PTGIS, DAPK3, YES1, P4HA1, TRAPPC4, TMEM164, TEFM, RPS6KA3, SLC19A2, SLC16A2, RAD51, TAF12, EDEM3, PCSK5, GPNMB, HLCS, GALNT11, PKN2, PRDM5, CDK16, ACOT13, MIS18A, SERINC3, TRAPPC3, ZNF800, PTPN11, SYCN, RPP40, PBRM1, MAN2A1, HMG20B, CEP89, IPO8, PCDH18, LIN28B, CPT1B, ING1, EFNA5, SNTN, PDE8A, ACACA, GZMA, EMC3, PPFIA2, EZH2, NRAS, THRAP3, STK24, ATP8B1, WDR59, OAZ2, MED16, ALDH2, DOCK9, TOMM7, DNAJC7, NOL9, ANKRD6, NT5C3A, CATSPERB, RNF157, PSIP1, C2orf69, CTNNB1, ZSWIM6, CCNB2, TMUB2, TRMT10C, DCTPP1, TIAM2, DIMT1, AP3B1, PAK1, CAPN1, POLR2E, PSMD7, ACP5, WDR46, CCN2, GJC1, ATIC, AK4, GOLGB1, CRCP, LANCL1, ARHGEF6, MGARP, AURKC, MT-ND6, AP2M1, HNRNPD, SCAMP5, EML5, SPOP, ANKMY2, UCHL5, KCNK2, LGALS3, JAK1, MCM7, DNAJC14, FKBP15, CDH3, PPARGC1A, KIF11, ESPL1, CCNJ, PLEKHA5, BRMS1, SLC9A1, BCAT1, RMND5A, SENP8, ULBP1, SART3, YWHAB, TCTN2, DPY19L4, SEPTIN11, LAT2, LHFPL3, GTF3C6, HDAC2, EPHX3, NSG1, NEDD4L, IKBKB, TSLIG2, GCNT1, DOLK, HIBADH, RPL29, APOBEC1, SEC22B, CCDC28A, E2F4, PAWR, NOVA1, HIVEP1, FAM13C, TRIB2, ATL3, C5orf24, TRIM36, FBLIM1, METTL14, BZW2, TMEM70, GTF2H3, UBE2W, MRPL51, AIMP1, SPIRE1, ZNF496, HEATR1, DMGDH, TYW3, MYLIP, TIAL1, ABCG4, RNF17, ZBTB44, GRK7, NR5A2, ADIPOR2, MCM6, ANKIB1, TRMT6, BICRAL, EPRS1, PGAP1, MRPL55, RPRD1B, CKS2, IAH1, WDR26, DHDDS

Column: 41598_2021_93904_MOESM8_ESM.xlsx-IVF_8-cell_vs_PA_8-cell-Gene_name
Caption: Supplementary Table S9
Genes (342): ARMC8, SLC35E1, PSMF1, KCNK5, BRAF, IRF4, RPN1, ARK2N, CBL, YPEL2, H1-3, CLK3, TICRR, ATP5PB, NOP9, RNF141, PLRG1, LRR1, AQP11, PLP2, PPP3CA, TXNDC12, SUPT5H, ASF1B, SMAD5, MTMR14, FKBP9, COG2, CCPG1, TKTL1, DNAJC2, SATB1, SUOX, SCAP, ABHD17C, COL3A1, EIF4G1, URI1, MTX3, KIAA0408, ABCD3, UBE2C, TMEM167B, SLC43A3, CCDC167, SLU7, SMS, POLR2E, DOCK4, SPARC, CRYBG1, RNF4, SRBD1, THUMPD1, MYO1F, AARS1, FNBP4, MTMR9, FKBP4, RAB23, ZC3H10, MPZL3, HNRNPM, SNIP1, EDC3, STEEP1, PCP2, LPAR1, TNFRSF17, NCKAP1, SF3A1, RAB34, ABHD13, CTNNB1, MDM4, PPIL2, RNPS1, ATOSA, BARD1, RAB6A, IPPK, TEAD1, TIA1, GJB5, SPR, RRP12, HYLS1, TBC1D32, PRSS12, GET3, CRY1, CCDC34, C9orf85, TTC21B, AP1S2, MIER3, DACH1, RCC1L, AP3M1, COA7, TADA2B, GLIPR2, ASF1A, RUNX1T1, TTC33, FAF2, UBN2, NSMCE4A, RHOT1, EMC2, TNKS2, RIN2, SCYL3, DSC2, LIN9, PCLO, CPAP, PRKACA, UBA6, ZWILCH, MYO19, LCLAT1, CALU, KBTBD8, HEY2, MIER1, CFAP20, SDAD1, CYB5R4, PURG, CCNG1, PMS1, SNUPN, MRPS7, RGS22, TRNAU1AP, VCPIP1, SARAF, TXNDC16, HIKESHI, PUS1, UTP4, FARSA, MBIP, SLC25A38, SEC31A, SAT1, PWP1, SMG7, ARFIP1, ID1, UBE4A, PLEKHF2, RRAGC, MGAT1, KBTBD4, MIA3, NSUN7, EHD4, TEX10, MSX2, UPF1, GPC3, MAP4K3, ERP44, ZFC3H1, BAG3, PABPC1, GIMD1, FIRRM, KCTD4, JOSD1, PPA1, CDA, TBX3, TRIB1, BMPR2, ANKAR, PANK1, ZUP1, FBXL20, ARB2A, ZNF408, BAHD1, BZW1, STMN2, TLK1, GBA1, TFB1M, PIGB, BIRC6, LCTL, RCL1, BRD10, TCAIM, DOCK9, SLC4A1AP, MELTF, TRAPPC8, SCAMP2, NXT2, CHD9, AVL9, SLC16A6, KTN1, IDE, WDR77, MDN1, CDK5RAP2, GATAD2A, VMP1, PALS1, USO1, ORC1, ATR, UBL5, KBTBD2, PRICKLE3, CTBS, SAMD8, SEC23B, CLTC, ARPC5L, PIP4K2A, REST, FOXK2, HELB, RPN2, BBS7, ERCC6, MED9, ISG20L2, KIF20A, NDUFS4, MYC, FBXO48, PPT2, DARS1, KDM2A, WDR33, COL1A2, TASP1, MEX3B, ZNHIT3, HCCS, DLX6, PUS7L, NUP107, SETD5, TRAK2, SLC38A9, SLMAP, MCRIP2, ZNF558, SEC22A, LDAF1, PABPC5, SNX27, COMMD2, SPRED1, WDR76, NAF1, PDCD10, VPS4B, ARL5A, NCEH1, DUOX1, RETSAT, EFTUD2, C18orf21, SHCBP1, OSGEPL1, ZFYVE16, YPEL1, MTRF1L, SPCS1, BTRC, NUP50, UFSP2, SUMO1, BICD2, UTP25, RAB35, THRAP3, PLCB4, KIF7, ADAT1, ZFP30, ORMDL2, PPA2, MTMR4, THAP1, LATS1, TMEM263, NOVA1, CLUH, OSBPL9, MAGED1, CD9, ALKBH8, CNOT9, XKR8, GLCE, YARS2, TCP11L2, OVOL1, DCTN4, CUL2, ADSS2, RBM5, ITFG1, PNPO, POLB, MRTO4, STARD3, PSME4, ANKRD37, UBR5, ELP5, PPP1R15B, HSBP1, GUF1, NUP37, OTUD6B, JKAMP, ARL6IP1, TAB2, GNL3, MED7, TAF9B, PPP1R14B, FAM171B, CBX6, ANKRD49, C6orf89, MMS22L, MFAP1, NUP153, SH3BGRL2, CNOT11, WDR74, PCCA

Column: 41598_2021_93904_MOESM3_ESM.xlsx-Top_20_highly_expressed_mRNAs-Table_S4_Top_20_highly_expressed_mRNAs_in_pig_IVF_and_PA_embryos_at_different_stages
Caption: Supplementary Table S4
Genes (34): BTF3, MT-CO3, FTL, IGF2BP3, SMIM30, BTG4, DNMT1, UHRF2, ID3, RPSA, UBB, MT-ND5, MT-CYB, SERP1, ARL14EPL, CDV3, MT-ND4L, WEE2, FAM151B, SEPTIN11, CKB, KPNA7, MT-ND4, MT-ATP6, TNPO1, MT-CO1, PCNA, MT-ND6, LSM2, MT-CO2, YWHAE, ATP5MK, MT-ND2, MT-ATP8

Column: 41598_2021_93904_MOESM3_ESM.xlsx-Top_20_highly_expressed_mRNAs-Unnamed_4
Caption: Supplementary Table S4
Genes (15): MT-ND5, MT-CO1, DNMT1, MT-CO3, MT-ND2, BTG4, YWHAE, MT-ND6, PCNA, SCN5A, MT-CYB, MT-CO2, IGF2BP3, MT-ATP6, UHRF2

Column: 41598_2021_93904_MOESM3_ESM.xlsx-Top_20_highly_expressed_mRNAs-Unnamed_8
Caption: Supplementary Table S4
Genes (12): MT-CYB, MT-ND6, MT-CO2, MT-CO3, MT-CO1, MT-ND5, PCNA, MT-ND2, DNMT1, BTG4, UHRF2, MT-ATP6

Column: 41598_2021_93904_MOESM3_ESM.xlsx-Top_20_highly_expressed_mRNAs-Unnamed_12
Caption: Supplementary Table S4
Genes (13): MT-ND6, DNMT1, MT-ATP6, MT-ND5, MT-CO2, YWHAE, CDV3, MT-CYB, MT-CO3, FTL, MT-ND4, MT-ND2, MT-CO1

Column: 41598_2021_93904_MOESM3_ESM.xlsx-Top_20_highly_expressed_mRNAs-Unnamed_16
Caption: Supplementary Table S4
Genes (12): MT-ND6, MT-CO1, ARMC1, CDV3, MT-ND2, MT-ATP6, MT-CO2, MT-CO3, MT-ND4, MT-CYB, MT-ND5, YWHAE

Column: 41598_2021_93904_MOESM3_ESM.xlsx-Top_20_highly_expressed_mRNAs-Unnamed_20
Caption: Supplementary Table S4
Genes (16): ARMC1, TNPO1, MT-ATP6, MT-ND2, MT-ND5, PCNA, MT-CO3, SEPTIN11, YWHAE, IGF2BP3, ID3, FAM151B, MT-CO1, MT-CYB, DNMT1, MT-ND6

Column: 41598_2021_93904_MOESM3_ESM.xlsx-Top_20_highly_expressed_mRNAs-Unnamed_24
Caption: Supplementary Table S4
Genes (15): MT-ATP6, MT-ND2, BTG4, MT-CYB, MT-CO1, PCNA, MT-ND6, DNMT1, MT-ND5, YWHAE, IGF2BP3, FAM151B, SEPTIN11, MT-CO2, MT-CO3

Column: 41598_2021_93904_MOESM3_ESM.xlsx-Top_20_highly_expressed_mRNAs-Unnamed_28
Caption: Supplementary Table S4
Genes (12): CDV3, MT-CO3, MT-CYB, MT-CO2, MT-ND5, DNMT1, IGF2BP3, MT-CO1, MT-ND2, MT-ATP6, YWHAE, MT-ND6

Column: 41598_2021_93904_MOESM3_ESM.xlsx-Top_20_highly_expressed_mRNAs-Unnamed_32
Caption: Supplementary Table S4
Genes (12): MT-ATP6, MT-ND6, MT-CO2, YWHAE, CDV3, MT-ND2, MT-CO1, MT-ND5, MT-CYB, FTL, MT-ND4, MT-CO3
